Source: Rummagene, which extracts columns of genes from supplementary tables. Genes are given as human symbols even where the study used another organism, and not in the table's order.

Genes (17): CYP17A1, CYP1A1, CYP1A2, CYP1B1, CYP2C19, CYP2C9, CYP3A4, ESR1, ESR2, FCGR2A, FCGR3A, GSTP1, HSD17B1, NR1I2, PGR, SHBG, SULT1A1
Column: 41598_2019_51255_MOESM2_ESM.docx-0-Gene
Caption: show deviation from HWE in the control population (patients without erosive disease; P > 0.00**1**)  Supplementary Table 1

Paper: PMC6794376
